Paper: PMC10931601
Gene lists read by software from the paper's tables and supplementary files (Rummagene). Names were converted to human gene symbols, whatever the organism studied; row order is not kept.

Column: ijms-25-02947.nxml-Table_1-Genes
Genes (5): ALPL BMP2 COL1A1 GAPDH RUNX2
